Paper: PMC11283871
Source: Rummagene, which extracts columns of genes from supplementary tables. Genes are given as human symbols even where the study used another organism, and not in the table's order.

Column: bmr.0057.f1.docx-1-Name
Genes (10): IL10, AKT1, HTRA1, GAPDH, SPP1, CD86, IL6, MRC1, YAP1, PTK2
